Paper: PMC12582167
Source: Rummagene, which extracts columns of genes from supplementary tables. Genes are given as human symbols even where the study used another organism, and not in the table's order.

Column: nihms-2119256.nxml-Table_1-Target
Genes (13): AXL, CD276, GPNMB, TF, ERBB2, SLC34A2, ROR2, MET, CEACAM5, PTK7, ERBB3, MSLN, EGFR

Column: nihms-2119256.nxml-Table_2-Antigen
Genes (12): EGFR, CEACAM5, ERBB2, MSLN, MET, TF, PTK7, CD276, SLC34A2, ERBB3, ROR2, AXL
